Paper: PMC9635866
Gene lists read by software from the paper's tables and supplementary files (Rummagene). Names were converted to human gene symbols, whatever the organism studied; row order is not kept.

Column: ijo-61-6-05447.nxml--Symbol
Caption: induction of ferroptosis (Fig. 2F), including HMOX1, SLC7A11, SESN2, TRIB3, OLFM4, GOT1, and SLC1A4 (**Table I**)  The intersection genes identified following comparison of the DEGs of realgar-associated treatment and those of considered as ferroptosis targetsSLC7A11HMOX1SESN2TRIB3GOT1SLC1A4SQSTM1PCK2CHAC1TSC22D3DDIT3SLC2A8SRXN1AIFM2
Genes (14): DDIT3 SLC7A11 GOT1 SRXN1 PCK2 SQSTM1 CHAC1 TRIB3 TSC22D3 AIFM2 SESN2 HMOX1 SLC2A8 SLC1A4
